Paper: PMC5643010
Source: Rummagene, which extracts columns of genes from supplementary tables. Genes are given as human symbols even where the study used another organism, and not in the table's order.

Column: v1.xml-Table_2-Cytokine
Genes (16): IL27, IL11, IL4, IL6, IL15, IL5, IFNL1, TPO, IL7, IL3, IL2, IL13, IL10, EPO, IL9, IL22
